Paper: PMC9957752
Gene lists read by software from the paper's tables and supplementary files (Rummagene). Names were converted to human gene symbols, whatever the organism studied; row order is not kept.

Column: main.nxml--Gene
Caption: Dako protein block solution (Cat. #X9090; Agilent) for 1 hr and incubated OVN at **4**  Mus musculus Primer Sequences UsedFOXO1G6PCHES1HEY1IGFBP1NOTCH1NOTCH2NOTCH4PCK1Smo
Genes (9): FOXO1, G6PC1, HES1, HEY1, IGFBP1, NOTCH1, NOTCH2, NOTCH4, PCK1
